Gene lists read by software from the paper's tables and supplementary files (Rummagene). Names were converted to human gene symbols, whatever the organism studied; row order is not kept.

Genes (28): A2M, ABCA1, ABCG1, ALB, AMN, APOA1, APOA2, APOA5, APOB, APOC2, APOC3, APOE, BMP1, CETP, CUBN, HSPG2, LCAT, LDLR, LDLRAP1, LIPC, LPA, LPL, MTTP, P4HB, PLTP, SAR1B, SCARB1, SDC1
Column: DataSheet1.CSV--Lipoprotein_metabolism
Caption: Click here for additional data file

Genes (197): ABI1, ABL1, ABR, ACTN4, AKAP13, ALMS1, ALS2, ANLN, APC, ARAP3, ARF6, ARFGEF1, ARFIP2, ARHGAP10, ARHGAP27, ARHGAP29, ARHGAP4, ARHGAP5, ARHGDIA, ARHGEF11, ARHGEF12, ARHGEF2, ARHGEF3, ARHGEF7, ARL8A, ATG4B, AURKA, BCAR1, BCL2L11, BCR, BIN1, BIRC5, BRCA2, BUB1, CAPZB, CCDC88A, CCNB2, CD2AP, CDC27, CDC42, CDC42BPA, CDC42EP1, CDC42EP2, CDC42EP4, CDK1, CDK5RAP2, CENPE, CENPF, CEP192, CEP250, CEP57, CEP72, CKAP5, CLASP1, CLIP1, CLIP2, CNTRL, CNTROB, CPAP, CSNK1D, CTTN, CYTH2, DLG1, DLGAP5, DOCK2, DOCK4, DST, DYNC1H1, DYNLL2, ECT2, EPB41, EPB41L2, ESPL1, EZR, FARP1, FBXO5, FGD4, FGD6, FLNA, FLNB, FSCN1, GEMIN4, GSN, HDAC6, HOOK3, INCENP, ITSN1, KATNA1, KATNB1, KIF11, KIF15, KIF1B, KIF20B, KIF22, KIF23, KIF2C, KIF3B, KIF3C, KIF4A, KIF5B, KIFAP3, KLC1, KNTC1, KPTN, LATS1, LLGL1, LMNB1, LRPPRC, MAP1S, MAP3K11, MAPRE1, MARCKS, MARK4, MID1, MID1IP1, MYH10, MYH9, MYO1E, MYO9B, NCK1, NCK2, NDC80, NEDD9, NEK2, NET1, NF1, NIN, NOTCH2, NUMA1, NUSAP1, OPHN1, PAFAH1B1, PALLD, PCGF5, PCM1, PCNT, PDLIM5, PIF1, PKD2, PLEKHG2, PLK1, PPP4R2, PRC1, PREX1, PXN, RAB3GAP1, RABGAP1, RACGAP1, RALBP1, RANBP9, RAPGEF5, RAPGEF6, RASA1, RASA2, RASAL2, RFC1, RHOF, RHOT2, RICTOR, ROCK1, SAC3D1, SASS6, SHROOM1, SHROOM2, SMC1A, SMC3, SMC4, SORBS2, SOS1, SPTAN1, SPTBN1, SSH2, STAU1, STK38L, SUN2, SYNPO, TAOK2, TBCD, TIAM1, TLK1, TOP2A, TPX2, TRIO, TSC1, TTK, TUBA4A, TUBD1, TUBGCP2, TUBGCP3, TUBGCP5, TUBGCP6, UXT, VCL, WASF1, WASF2, WASL, YWHAE
Column: DataSheet1.CSV--Mitotic_spindle
Caption: Click here for additional data file

Genes (22): ATM, BRCA1, BRCA2, BRIP1, H2AX, LIG1, LIG4, MDC1, MRE11, NBN, PRKDC, RAD50, RAD51, RAD52, RPA1, RPA2, RPA3, TDP1, TP53BP1, XRCC4, XRCC5, XRCC6
Column: DataSheet1.CSV--Double_strand_break_repair
Caption: Click here for additional data file

Genes (57): C1D, CNOT1, CNOT10, CNOT2, CNOT3, CNOT4, CNOT6, CNOT6L, CNOT7, CNOT8, CNOT9, DCP1A, DCP1B, DCP2, DCPS, DDX6, DIS3, EDC3, EDC4, ENO1, ENO2, ENO3, EXOSC1, EXOSC10, EXOSC2, EXOSC3, EXOSC4, EXOSC5, EXOSC6, EXOSC7, EXOSC8, EXOSC9, HSPA9, HSPD1, LSM1, LSM2, LSM3, LSM4, LSM5, LSM6, LSM7, MPHOSPH6, MTREX, NAA38, PAPOLA, PAPOLB, PAPOLG, PARN, PATL1, PNPT1, SKIC2, SKIC3, SKIC8, TENT4A, XRN1, XRN2, ZCCHC7
Column: DataSheet1.CSV--RNA_degradation
Caption: Click here for additional data file

Genes (5): IDO1, IL13, IL17A, IL4, TGFB1
Column: DataSheet1.CSV--Suppressive_cytokines
Caption: Click here for additional data file

Genes (200): ABCA1, ABI1, ACVR1B, ACVR2A, ADGRE1, ADM, ADORA2B, ADRM1, AHR, APLNR, AQP9, ATP2A2, ATP2B1, ATP2C1, AXL, BDKRB1, BEST1, BST2, BTG2, C3AR1, C5AR1, CALCRL, CCL17, CCL2, CCL20, CCL22, CCL24, CCL5, CCL7, CCR7, CCRL2, CD14, CD40, CD48, CD55, CD69, CD70, CD82, CDKN1A, CHST2, CLEC5A, CMKLR1, CSF1, CSF3, CSF3R, CX3CL1, CXCL10, CXCL11, CXCL6, CXCL8, CXCL9, CXCR6, CYBB, DCBLD2, EBI3, EDN1, EIF2AK2, EMP3, EREG, F3, FFAR2, FPR1, FZD5, GABBR1, GCH1, GNA15, GNAI3, GP1BA, GPC3, GPR132, GPR183, HAS2, HBEGF, HIF1A, HPN, HRH1, ICAM1, ICAM4, ICOSLG, IFITM1, IFNAR1, IFNGR2, IL10, IL10RA, IL12B, IL15, IL15RA, IL18, IL18R1, IL18RAP, IL1A, IL1B, IL1R1, IL2RB, IL4R, IL6, IL7R, INHBA, IRAK2, IRF1, IRF7, ITGA5, ITGB3, ITGB8, KCNA3, KCNJ2, KCNMB2, KIF1B, KLF6, LAMP3, LCK, LCP2, LDLR, LIF, LPAR1, LTA, LY6E, LYN, MARCO, MEFV, MEP1A, MET, MMP14, MSR1, MXD1, MYC, NAMPT, NDP, NFKB1, NFKBIA, NLRP3, NMI, NMUR1, NOD2, NPFFR2, OLR1, OPRK1, OSM, OSMR, P2RX4, P2RX7, P2RY2, PCDH7, PDE4B, PDPN, PIK3R5, PLAUR, PROK2, PSEN1, PTAFR, PTGER2, PTGER4, PTGIR, PTPRE, PVR, RAF1, RASGRP1, RELA, RGS1, RGS16, RHOG, RIPK2, RNF144B, ROS1, RTP4, SCARF1, SCN1B, SELE, SELENOS, SELL, SEMA4D, SERPINE1, SGMS2, SLAMF1, SLC11A2, SLC1A2, SLC28A2, SLC31A1, SLC31A2, SLC4A4, SLC7A1, SLC7A2, SPHK1, SRI, STAB1, TACR1, TACR3, TAPBP, TIMP1, TLR1, TLR2, TLR3, TNFAIP6, TNFRSF1B, TNFRSF9, TNFSF10, TNFSF15, TNFSF9, TPBG, VIP
Column: DataSheet1.CSV--Inflammatory_response
Caption: Click here for additional data file

Genes (113): ALDH18A1, ARFGAP1, ASNS, ATF3, ATF4, ATF6, ATP6V0D1, BAG3, BANF1, CALR, CCL2, CEBPB, CEBPG, CHAC1, CKS1B, CNOT2, CNOT4, CNOT6, CXXC1, DCP1A, DCP2, DCTN1, DDIT4, DDX10, DKC1, DNAJA4, DNAJB9, DNAJC3, EDC4, EDEM1, EEF2, EIF2AK3, EIF2S1, EIF4A1, EIF4A2, EIF4A3, EIF4E, EIF4EBP1, EIF4G1, ERN1, ERO1A, EXOC2, EXOSC1, EXOSC10, EXOSC2, EXOSC4, EXOSC5, EXOSC9, FKBP14, FUS, GEMIN4, GOSR2, H2AX, HERPUD1, HSP90B1, HSPA5, HSPA9, HYOU1, IARS1, IFIT1, IGFBP1, IMP3, KDELR3, KHSRP, KIF5B, LSM1, LSM4, MTHFD2, MTREX, NABP1, NFYA, NFYB, NHP2, NOLC1, NOP14, NOP56, NPM1, PAIP1, PARN, PDIA5, PDIA6, POP4, PREB, PSAT1, RPS14, RRP9, SDAD1, SEC11A, SEC31A, SERP1, SHC1, SKIC3, SLC1A4, SLC30A5, SLC7A5, SPCS1, SPCS3, SRPRA, SRPRB, SSR1, STC2, TARS1, TATDN2, TSPYL2, TUBB2A, VEGFA, WFS1, WIPI1, XBP1, XPOT, YIF1A, YWHAZ, ZBTB17
Column: DataSheet1.CSV--Unfolded_protein_response
Caption: Click here for additional data file

Genes (199): ABL1, AMD1, ARID4A, ATF5, ATRX, AURKA, AURKB, BARD1, BCL3, BIRC5, BRCA2, BUB1, BUB3, CASP8AP2, CBX1, CCNA2, CCNB2, CCND1, CCNF, CCNT1, CDC20, CDC25A, CDC25B, CDC27, CDC45, CDC6, CDC7, CDK1, CDK4, CDKN1B, CDKN2C, CDKN3, CENPA, CENPE, CENPF, CHAF1A, CHEK1, CHMP1A, CKS1B, CKS2, CTCF, CUL1, CUL3, CUL4A, CUL5, DBF4, DDX39A, DKC1, DMD, DR1, DTYMK, E2F1, E2F2, E2F3, E2F4, EFNA5, EGF, ESPL1, EWSR1, EXO1, EZH2, FANCC, FBXO5, FOXN3, G3BP1, GINS2, GSPT1, H2AX, H2AZ1, H2AZ2, H2BC12, HIF1A, HIRA, HMGA1, HMGB3, HMGN2, HMMR, HNRNPD, HNRNPU, HOXC10, HSPA8, HUS1, ILF3, INCENP, JPT1, KATNA1, KIF11, KIF15, KIF20B, KIF22, KIF23, KIF2C, KIF4A, KIF5B, KMT5A, KNL1, KPNA2, KPNB1, LBR, LIG3, LMNB1, MAD2L1, MAP3K20, MAPK14, MARCKS, MCM2, MCM3, MCM5, MCM6, MEIS1, MEIS2, MKI67, MNAT1, MT2A, MTF2, MYBL2, MYC, NASP, NDC80, NEK2, NOLC1, NOTCH2, NSD2, NUCLEOLIN, NUMA1, NUP50, NUP98, NUSAP1, ODC1, ODF2, ORC5, ORC6, PAFAH1B1, PBK, PDS5B, PLK1, PLK4, PML, POLA2, POLE, POLQ, PRC1, PRIM2, PRMT5, PRP4K, PTTG1, PURA, RACGAP1, RAD21, RAD23B, RAD54L, RASAL2, RBL1, RBM14, RPA2, RPS6KA5, SAP30, SFPQ, SLC12A2, SLC38A1, SLC7A1, SLC7A5, SMAD3, SMARCC1, SMC1A, SMC2, SMC4, SNRPD1, SQLE, SRSF1, SRSF10, SRSF2, SS18, STAG1, STIL, STMN1, SUV39H1, SYNCRIP, TACC3, TENT4A, TFDP1, TGFB1, TLE3, TMPO, TNPO2, TOP1, TOP2A, TPX2, TRA2B, TRAIP, TROAP, TTK, UBE2C, UBE2S, UCK2, UPF1, WRN, XPO1, YTHDC1
Column: DataSheet1.CSV--G2M_checkpoint
Caption: Click here for additional data file

Genes (49): ABCC1, ATOX1, CAT, CDKN2D, EGLN2, ERCC2, FES, FTL, G6PD, GCLC, GCLM, GLRX, GLRX2, GPX3, GPX4, GSR, HHEX, HMOX2, IPCEF1, JUNB, LAMTOR5, LSP1, MBP, MGST1, MPO, MSRA, NDUFA6, NDUFB4, NDUFS2, NQO1, OXSR1, PDLIM1, PFKP, PRDX1, PRDX2, PRDX4, PRDX6, PRNP, PTPA, SBNO2, SCAF4, SELENOS, SOD1, SOD2, SRXN1, STK25, TXN, TXNRD1, TXNRD2
Column: DataSheet1.CSV--Reactive_oxigen_species_pathway
Caption: Click here for additional data file

Genes (43): ADAM10, ADIPOR2, AFAP1L2, AKAP7, APP, ATP6V0A4, ATP8B1, B4GALT1, BRCA1, CD160, CROCC, CX3CL1, DCBLD2, EFNA5, EPHB4, FLOT2, GAS1, GATA3, GHRL, GSTM3, HSPB1, IL2RB, IL2RG, LYN, LYPD3, MAL, MDGA1, NCOA6, NTNG1, PCSK9, PKHD1, PLAUR, RHCG, RTN4RL1, SCUBE1, SHROOM2, SLC22A12, SLC2A4, SLC34A3, SRPX, SULF2, THY1, TMEM8B
Column: DataSheet1.CSV--Apical_surface
Caption: Click here for additional data file

Genes (157): AADAT, ACAA1, ACAA2, ACADL, ACADM, ACADS, ACADVL, ACAT2, ACO2, ACOT2, ACOT8, ACOX1, ACSL1, ACSL4, ACSL5, ACSM3, ACSS1, ADH1C, ADH7, ADIPOR2, ADSL, ALAD, ALDH1A1, ALDH3A1, ALDH3A2, ALDH9A1, ALDOA, AOC3, APEX1, AQP7, AUH, BCKDHB, BLVRA, BMPR1B, BPHL, CA2, CA4, CA6, CBR1, CBR3, CD1D, CD36, CEL, CIDEA, CPOX, CPT1A, CPT2, CRAT, CRYZ, CYP1A1, CYP4A11, CYP4A22, D2HGDH, DECR1, DHCR24, DLD, DLST, ECH1, ECHS1, ECI1, ECI2, EHHADH, ELOVL5, ENO2, ENO3, EPHX1, ERP29, ETFDH, FABP1, FABP2, FASN, FH, FMO1, G0S2, GABARAPL1, GAD2, GAPDHS, GCDH, GLUL, GPD1, GPD2, GRHPR, GSTZ1, H2AZ1, HADH, HADHB, HAO2, HCCS, HIBCH, HMGCL, HMGCS1, HMGCS2, HPGD, HSD17B10, HSD17B11, HSD17B4, HSD17B7, HSDL2, HSP90AA1, HSPH1, IDH1, IDH3B, IDH3G, IDI1, IL4I1, INMT, KMT5A, LDHA, LGALS1, LTC4S, MAOA, MCEE, MDH1, MDH2, ME1, METAP1, MGLL, MIF, MIX23, MLYCD, NBN, NCAPH2, NSDHL, NTHL1, ODC1, OSTC, PCBD1, PDHA1, PDHB, PPARA, PRDX6, PSME1, PTPRG, PTS, RAP1GDS1, RDH11, RDH16, REEP6, RETSAT, S100A10, SDHA, SDHC, SDHD, SERINC1, SLC22A5, SMS, SUCLA2, SUCLG1, SUCLG2, TDO2, TP53INP2, UBE2L6, UGDH, UROD, UROS, VNN1, YWHAH
Column: DataSheet1.CSV--Fatty_acid_metabolism
Caption: Click here for additional data file

Genes (199): ACTB, ACTG1, ACTN1, ACTN2, ACTN3, ACTN4, AKT1, AKT2, AKT3, ARHGAP35, ARHGAP5, BAD, BCAR1, BCL2, BIRC2, BIRC3, BRAF, CAPN2, CAV1, CAV2, CAV3, CCND1, CCND2, CCND3, CDC42, CHAD, COL11A1, COL11A2, COL1A1, COL1A2, COL2A1, COL3A1, COL4A1, COL4A2, COL4A4, COL4A6, COL5A1, COL5A2, COL5A3, COL6A1, COL6A2, COL6A3, COL6A6, COMP, CRK, CRKL, CTNNB1, DIAPH1, DOCK1, EGF, EGFR, ELK1, ERBB2, FLNA, FLNB, FLNC, FLT1, FLT4, FN1, FYN, GRB2, GSK3B, HGF, HRAS, IBSP, IGF1, IGF1R, ILK, ITGA1, ITGA10, ITGA11, ITGA2, ITGA2B, ITGA3, ITGA4, ITGA5, ITGA6, ITGA7, ITGA8, ITGA9, ITGAV, ITGB1, ITGB3, ITGB4, ITGB5, ITGB6, ITGB7, ITGB8, JUN, KDR, LAMA1, LAMA2, LAMA3, LAMA4, LAMA5, LAMB1, LAMB2, LAMB3, LAMB4, LAMC1, LAMC2, LAMC3, MAP2K1, MAPK1, MAPK10, MAPK3, MAPK8, MAPK9, MET, MYL10, MYL11, MYL12A, MYL12B, MYL2, MYL5, MYL7, MYL9, MYLK, MYLK2, MYLK3, PAK1, PAK2, PAK3, PAK4, PAK5, PAK6, PARVA, PARVB, PARVG, PDGFA, PDGFB, PDGFC, PDGFD, PDGFRA, PDGFRB, PDPK1, PGF, PIK3CA, PIK3CB, PIK3CD, PIK3CG, PIK3R1, PIK3R2, PIK3R3, PIK3R5, PIP5K1C, PPP1CA, PPP1CB, PPP1CC, PPP1R12A, PRKCA, PRKCB, PRKCG, PTEN, PTK2, PXN, RAC1, RAC2, RAC3, RAF1, RAP1A, RAP1B, RAPGEF1, RASGRF1, RELN, RHOA, ROCK1, ROCK2, SHC1, SHC2, SHC3, SHC4, SOS1, SOS2, SPP1, SRC, THBS1, THBS2, THBS3, THBS4, TLN1, TLN2, TNC, TNN, TNR, TNXB, VASP, VAV1, VAV2, VAV3, VCL, VEGFA, VEGFB, VEGFC, VEGFD, VTN, VWF, XIAP, ZYX
Column: DataSheet1.CSV--Focal_adhesion
Caption: Click here for additional data file

Genes (200): ACTA1, ACTB, ACTC1, ACTG1, ACTG2, ACTN1, ACTN2, ACTN3, ACTN4, ADAM15, ADAM23, ADAM9, ADAMTS5, ADRA1B, AKT2, AKT3, ALOX15B, AMH, AMIGO1, AMIGO2, ARHGEF6, ARPC2, ATP1A3, B4GALT1, BAIAP2, BMP1, CADM2, CADM3, CALB2, CAP1, CD209, CD274, CD276, CD34, CD86, CD99, CDH1, CDH11, CDH15, CDH3, CDH4, CDH6, CDH8, CDK8, CDSN, CERCAM, CLDN11, CLDN14, CLDN15, CLDN18, CLDN19, CLDN4, CLDN5, CLDN6, CLDN7, CLDN8, CLDN9, CNN2, CNTN1, COL16A1, COL17A1, COL9A1, CRAT, CRB3, CTNNA1, CTNND1, CX3CL1, DHX16, DLG1, DMP1, DSC1, DSC3, EGFR, EPB41L2, EVL, EXOC4, FBN1, FLNC, FSCN1, FYB1, GAMT, GNAI1, GNAI2, GRB7, GTF2F1, HADH, HRAS, ICAM1, ICAM2, ICAM4, ICAM5, IKBKG, INPPL1, INSIG1, IRS1, ITGA10, ITGA2, ITGA3, ITGA9, ITGB1, ITGB4, JAM3, JUP, KCNH2, KRT31, LAMA3, LAMB3, LAMC2, LAYN, LDLRAP1, LIMA1, MADCAM1, MAP3K20, MAP4K2, MAPK11, MAPK13, MAPK14, MDK, MMP2, MMP9, MPZL1, MPZL2, MSN, MVD, MYH10, MYH9, MYL12B, MYL9, NECTIN1, NECTIN2, NECTIN3, NECTIN4, NEGR1, NEXN, NF1, NF2, NFASC, NHERF4, NLGN2, NLGN3, NRAP, NRTN, NRXN2, PALS1, PARD6G, PARVA, PBX2, PCDH1, PECAM1, PFN1, PIK3CB, PIK3R3, PKD1, PLCG1, PPP2R2C, PTEN, PTK2, PTPRC, RAC2, RASA1, RHOF, RRAS, RSU1, SDC3, SGCE, SHC1, SHROOM2, SIRPA, SKAP2, SLC30A3, SLIT2, SORBS3, SPEG, SRC, STX4, SYK, SYMPK, TAOK2, TGFBI, THBS3, THY1, TIAL1, TJP1, TMEM8B, TNFRSF11B, TRAF1, TRO, TSC1, TSPAN4, TUBG1, VASP, VAV2, VCAM1, VCAN, VCL, VWF, WASL, WNK4, YWHAH, ZYX
Column: DataSheet1.CSV--Apical_junction
Caption: Click here for additional data file

Genes (97): ADAR, B2M, BATF2, BST2, C1S, CASP1, CASP8, CCRL2, CD47, CD74, CMPK2, CMTR1, CNP, CSF1, CXCL10, CXCL11, DDX60, DHX58, EIF2AK2, ELF1, EPSTI1, GBP2, GBP4, GMPR, HELZ2, HERC6, HLA-C, IFI27, IFI30, IFI35, IFI44, IFI44L, IFIH1, IFIT2, IFIT3, IFITM1, IFITM2, IFITM3, IL15, IL4R, IL7, IRF1, IRF2, IRF7, IRF9, ISG15, ISG20, LAMP3, LAP3, LGALS3BP, LPAR6, LY6E, MOV10, MVB12A, MX1, NCOA7, NMI, NUB1, OAS1, OASL, OGFR, PARP12, PARP14, PARP9, PLSCR1, PNPT1, PROCR, PSMA3, PSMB8, PSMB9, PSME1, PSME2, RIPK2, RNF31, RSAD2, RTP4, SAMD9, SAMD9L, SELL, SLC25A28, SP110, STAT2, TAP1, TDRD7, TENT5A, TMEM140, TRAFD1, TRIM14, TRIM21, TRIM25, TRIM26, TRIM5, TXNIP, UBA7, UBE2L6, USP18, WARS1
Column: DataSheet1.CSV--Interferon_alpha_response
Caption: Click here for additional data file

Genes (138): A2M, ACOX2, ADAM9, ANG, ANXA1, APOA1, APOC1, APOC2, APOC3, ARF4, BMP1, C1QA, C1R, C1S, C2, C3, C8A, C8B, C8G, C9, CAPN2, CAPN5, CASP9, CD9, CFB, CFD, CFH, CFI, CLU, COMP, CPB2, CPN1, CPQ, CRIP2, CSRP1, CTSB, CTSE, CTSH, CTSK, CTSO, CTSV, DCT, DPP4, DUSP14, DUSP6, F10, F11, F12, F13B, F2, F2RL2, F3, F8, F9, FBN1, FGA, FGG, FN1, FURIN, FYN, GDA, GNB2, GNG12, GP1BA, GP9, GSN, HMGCS2, HNF4A, HPN, HRG, HTRA1, ISCU, ITGA2, ITGB3, ITIH1, KLF7, KLK8, KLKB1, LAMP2, LEFTY2, LGMN, LRP1, LTA4H, MAFF, MASP2, MBL2, MEP1A, MMP1, MMP10, MMP11, MMP14, MMP15, MMP2, MMP3, MMP7, MMP8, MMP9, MSRB2, MST1, OLR1, P2RY1, PDGFB, PECAM1, PEF1, PF4, PLAT, PLAU, PLEK, PLG, PREP, PROC, PROS1, PROZ, PRSS23, RABIF, RAC1, RAPGEF3, RGN, S100A1, S100A13, SERPINA1, SERPINB2, SERPINC1, SERPINE1, SERPING1, SH2B2, SIRT2, SPARC, TF, TFPI2, THBD, THBS1, TIMP1, TIMP3, TMPRSS6, USP11, VWF, WDR1
Column: DataSheet1.CSV--Coagulation
Caption: Click here for additional data file

Genes (13): CASP10, CASP8, CFLAR, FADD, FAS, FASLG, RIPK1, TNF, TNFRSF10B, TNFRSF1A, TNFSF10, TRADD, TRAF2
Column: DataSheet1.CSV--Extrinsic_pathway_for_apoptosis
Caption: Click here for additional data file

Genes (200): ABCA1, ACKR3, AREG, ATF3, ATP2B1, B4GALT1, B4GALT5, BCL2A1, BCL3, BCL6, BHLHE40, BIRC2, BIRC3, BMP2, BTG1, BTG2, BTG3, CCL2, CCL20, CCL4, CCL5, CCN1, CCND1, CCNL1, CCRL2, CD44, CD69, CD80, CD83, CDKN1A, CEBPB, CEBPD, CFLAR, CLCF1, CSF1, CSF2, CXCL1, CXCL10, CXCL11, CXCL2, CXCL3, CXCL6, DENND5A, DNAJB4, DRAM1, DUSP1, DUSP2, DUSP4, DUSP5, EDN1, EFNA1, EGR1, EGR2, EGR3, EHD1, EIF1, ETS2, F2RL1, F3, FJX1, FOS, FOSB, FOSL1, FOSL2, FUT4, G0S2, GADD45A, GADD45B, GCH1, GEM, GFPT2, GPR183, HBEGF, HES1, ICAM1, ICOSLG, ID2, IER2, IER3, IER5, IFIH1, IFIT2, IFNGR2, IL12B, IL15RA, IL18, IL1A, IL1B, IL23A, IL6, IL6ST, IL7R, INHBA, IRF1, IRS2, JAG1, JUN, JUNB, KDM6B, KLF10, KLF2, KLF4, KLF6, KLF9, KYNU, LAMB3, LDLR, LIF, LITAF, MAFF, MAP2K3, MAP3K8, MARCKS, MCL1, MSC, MXD1, MYC, NAMPT, NFAT5, NFE2L2, NFIL3, NFKB1, NFKB2, NFKBIA, NFKBIE, NINJ1, NR4A1, NR4A2, NR4A3, OLR1, PANX1, PDE4B, PDLIM5, PER1, PFKFB3, PHLDA1, PHLDA2, PLAU, PLAUR, PLEK, PLK2, PLPP3, PMEPA1, PNRC1, PPP1R15A, PTGER4, PTGS2, PTPRE, PTX3, RCAN1, REL, RELA, RELB, RHOB, RIGI, RIPK2, RNF19B, SAT1, SDC4, SERPINB2, SERPINB8, SERPINE1, SGK1, SIK1, SLC16A6, SLC2A3, SLC2A6, SMAD3, SNN, SOCS3, SOD2, SPHK1, SPSB1, SQSTM1, STAT5A, TANK, TAP1, TGIF1, TIPARP, TLR2, TNC, TNF, TNFAIP2, TNFAIP3, TNFAIP6, TNFAIP8, TNFRSF9, TNFSF9, TNIP1, TNIP2, TRAF1, TRIB1, TRIP10, TSC22D1, TUBB2A, VEGFA, YRDC, ZBTB10, ZC3H12A, ZFP36
Column: DataSheet1.CSV--TNFα_signaling_via_NFκβ
Caption: Click here for additional data file

Genes (9): CCND1, CCND2, CCND3, CCNE1, CDK2, CDK4, CDK6, E2F1, E2F3
Column: DataSheet1.CSV--Cell_Cycle_activated
Caption: Click here for additional data file

Genes (6): TEAD1, TEAD2, TEAD3, TEAD4, WWTR1, YAP1
Column: DataSheet1.CSV--Hippo_activated
Caption: Click here for additional data file

Genes (50): ADAM10, ADAM17, APH1A, APH1B, CNTN1, CREBBP, DLK1, DLL1, DLL3, DLL4, DNER, DTX1, DTX2, DTX3, DTX3L, DTX4, EGFL7, EP300, FHL1, HES1, HES2, HES3, HES4, HES5, HEY1, HEY2, HEYL, JAG1, JAG2, KAT2B, LFNG, MAML1, MAML2, MAML3, MFAP2, MFAP5, MFNG, NCSTN, NOTCH1, NOTCH2, NOTCH3, NOTCH4, PSEN1, PSEN2, PSENEN, RBPJ, RBPJL, RFNG, SNW1, THBS2
Column: DataSheet1.CSV--NOTCH_activated
Caption: Click here for additional data file

Genes (19): AKT1, AKT1S1, AKT2, AKT3, EIF4EBP1, INPP4B, MAPKAP1, MLST8, MTOR, PDK1, PIK3CA, PIK3CB, PIK3R2, RHEB, RICTOR, RPS6, RPS6KB1, RPTOR, STK11
Column: DataSheet1.CSV--PI3K_activated
Caption: Click here for additional data file

Genes (7): ACVR1B, ACVR2A, SMAD2, SMAD3, SMAD4, TGFBR1, TGFBR2
Column: DataSheet1.CSV--TGF_B_activated
Caption: Click here for additional data file

Genes (27): CTNNB1, DKK1, DKK2, DKK3, DKK4, DVL1, DVL2, DVL3, FRAT1, FRAT2, LEF1, LGR4, LGR5, LZTR1, NDP, PORCN, RNF43, SFRP1, SFRP2, SFRP4, SFRP5, SOST, TCF7, TCF7L1, TCF7L2, WIF1, ZNRF3
Column: DataSheet1.CSV--Wnt_activated
Caption: Click here for additional data file

Genes (61): ABL1, ALK, ARAF, BRAF, EGFR, ERBB2, ERBB3, ERBB4, FGFR1, FGFR2, FGFR3, FGFR4, FLT3, FNTA, FNTB, GRB2, HRAS, IGF1R, INSR, INSRR, IRS1, IRS2, JAK2, KIT, KRAS, KSR1, KSR2, MAP2K1, MAP2K2, MAPK1, MET, NRAS, NTRK1, NTRK2, NTRK3, PDGFRA, PDGFRB, PTPN11, RAC1, RAF1, RAPGEF1, RAPGEF2, RASGRF1, RASGRF2, RASGRP1, RASGRP2, RASGRP3, RASGRP4, RET, RIT1, ROS1, SHC1, SHC2, SHC3, SHC4, SHOC2, SOS1, SOS2, SPRED1, SPRED2, SPRED3
Column: DataSheet1.CSV--RAS_activated
Caption: Click here for additional data file

Genes (6): CDKN1A, CDKN1B, CDKN2A, CDKN2B, CDKN2C, RB1
Column: DataSheet1.CSV--Cell_Cycle_repressed
Caption: Click here for additional data file

Genes (32): AJUBA, CRB1, CRB2, CRB3, CSNK1D, CSNK1E, DCHS1, DCHS2, FAT1, FAT2, FAT3, FAT4, HIPK2, HMCN1, LATS1, LATS2, LIMD1, LLGL1, LLGL2, MOB1A, MOB1B, NF2, PTPN14, SAV1, SCRIB, STK3, STK4, TAOK1, TAOK2, TAOK3, WTIP, WWC1
Column: DataSheet1.CSV--Hippo_repressed
Caption: Click here for additional data file

Genes (6): MGA, MNT, MXD1, MXD3, MXD4, MXI1
Column: DataSheet1.CSV--MYC_repressed
Caption: Click here for additional data file

Genes (20): ARRDC1, CIRSR, CNTN6, CTBP1, CTBP2, CUL1, FBXW7, HDAC1, HDAC2, ITCH, KDM5A, NCOR1, NCOR2, NRARP, NUMB, NUMBL, RBX1, SAP30, SKP1, SPEN
Column: DataSheet1.CSV--NOTCH_repressed
Caption: Click here for additional data file

Genes (10): DEPDC5, DEPTOR, NPRL2, NPRL3, PIK3R1, PIK3R3, PPP2R1A, PTEN, TSC1, TSC2
Column: DataSheet1.CSV--PI3K_repressed
Caption: Click here for additional data file

Genes (24): ARHGAP35, CBL, CBLB, CBLC, DAB2IP, ERF, ERRFI1, ICMT, MAPK3, MRAS, NF1, PEA15, PEBP1, PIN1, PLXNB1, PPP1CA, RASA1, RASA2, RASA3, RASAL1, RASAL2, RASAL3, RCE1, SCRIB
Column: DataSheet1.CSV--RAS_repressed
Caption: Click here for additional data file

Genes (41): AMER1, APC, AXIN1, AXIN2, CHD4, CHD8, FZD1, FZD10, FZD2, FZD3, FZD4, FZD5, FZD6, FZD7, FZD8, FZD9, GSK3B, LRP5, LRP6, RSPO1, TLE1, TLE2, TLE3, TLE4, WNT1, WNT10A, WNT10B, WNT11, WNT16, WNT2, WNT3A, WNT4, WNT5A, WNT5B, WNT6, WNT7A, WNT7B, WNT8A, WNT8B, WNT9A, WNT9B
Column: DataSheet1.CSV--Wnt_repressed
Caption: Click here for additional data file

Genes (41): A2M, ACVRL1, ADCY4, ADGRA2, ADGRF5, ADGRL4, APLNR, CALCRL, CDH5, CLEC14A, CLEC3B, CNRIP1, COL15A1, EBF1, ECSCR, EDNRB, EMCN, ENG, ESAM, GIMAP8, GNG11, ITGA9, JAM2, KDR, LDB2, LRRC32, MYCT1, PDGFD, PECAM1, PLVAP, PTPRB, RGS5, RHOJ, ROBO4, S1PR1, SPARCL1, TEK, TIE1, TM4SF18, VWF, ZNF423
Column: DataSheet1.CSV--Angiogenesis_Senbabaoglu_et_al
Caption: Click here for additional data file

Genes (48): CCNH, CDK7, DDB1, DDB2, ERCC1, ERCC2, ERCC3, ERCC4, ERCC5, ERCC6, ERCC8, GTF2H1, GTF2H2, GTF2H3, GTF2H4, LIG1, MNAT1, PCNA, POLD1, POLD2, POLD3, POLD4, POLE, POLE2, POLR2A, POLR2B, POLR2C, POLR2D, POLR2E, POLR2F, POLR2G, POLR2H, POLR2I, POLR2J, POLR2K, POLR2L, RAD23B, RFC2, RFC3, RFC4, RFC5, RPA1, RPA2, RPA3, TCEA1, XAB2, XPA, XPC
Column: DataSheet1.CSV--Nucleotide_excision_repair
Caption: Click here for additional data file

Genes (161): ABCC1, ACO1, ACSF2, ACSL3, ACSL4, ACVR1B, AIFM2, AKR1C1, AKR1C2, AKR1C3, ALOX12, ALOX12B, ALOX15, ALOX15B, ALOX5, ALOXE3, ANO6, ATF3, ATF4, ATG13, ATG16L1, ATG3, ATG4D, ATG5, ATG7, ATM, ATP5MC3, BACH1, BAP1, BECN1, BID, BMAL1, BRD4, CA9, CARS1, CAV1, CBS, CD44, CDKN1A, CDKN2A, CDO1, CHAC1, CHMP5, CHMP6, CISD1, CISD2, CS, CYBB, DNAJB6, DPP4, DUOX1, DUOX2, EGFR, EGLN2, ELAVL1, EMC2, ENPP2, EPAS1, FADS2, FANCD2, FBXW7, FH, FLT3, FTH1, FTMT, G6PD, GABARAPL1, GABARAPL2, GCH1, GCLC, GLS2, GOT1, GPX4, HELLS, HIF1A, HILPDA, HMGB1, HMOX1, HRAS, HSF1, HSPA5, HSPB1, IDH1, IFNG, IREB2, ISCU, JUN, KEAP1, KRAS, LAMP2, LONP1, LPCAT3, LPIN1, MAP1LC3A, MAPK1, MAPK14, MAPK3, MAPK8, MAPK9, MIOX, MT1G, MTDH, MTOR, MUC1, MYB, NCOA4, NF2, NFE2L2, NFS1, NOX1, NOX3, NOX4, NOX5, NQO1, NRAS, OTUB1, PANX1, PEBP1, PGD, PHKG2, PIK3CA, PLIN2, PML, PRDX6, PRKAA1, PRKAA2, PROM2, RB1, RPL8, SAT1, SCD, SCP2, SESN2, SIRT1, SLC1A5, SLC38A1, SLC3A2, SLC40A1, SLC7A11, SNX4, SOCS1, SQSTM1, SRC, STAT3, TF, TFR2, TFRC, TGFBR1, TLR4, TMBIM4, TNFAIP3, TP53, TP63, ULK1, ULK2, VDAC2, WIPI1, WIPI2, YY1AP1, ZEB1, ZFP36
Column: DataSheet1.CSV--Ferroptosis
Caption: Click here for additional data file

Paper: PMC8685547 (part 2 of 2)
